Gene lists read by software from the paper's tables and supplementary files (Rummagene). Names were converted to human gene symbols, whatever the organism studied; row order is not kept.

Genes (6): C2, C3, C4A, C5, C6, TAC1
Column: plants-14-01519.nxml-Table_1-Treatment_a

Genes (5): C2, C3, C4A, C5, C6
Column: plants-14-01519.nxml-Table_5-Amendment

Paper: PMC12115201
